Paper: PMC5619727 (part 2 of 3)
Gene lists read by software from the paper's tables and supplementary files (Rummagene). Names were converted to human gene symbols, whatever the organism studied; row order is not kept.

Column: pone.0182455.s006.xlsx-Lymphocyte-I-UCSC_RefGene_Name
Genes (2147): ANO2 SYT7 EXOSC7 DNAH10 DDX6 CCL24 CLEC16A VWA7 BIN3 PPFIBP2 APOL5 DENND11 PADI4 ASAP1 SIT1 STX7 DPEP2 EP400 TNRC18 PDHB FTO CRISPLD2 NPLOC4 TBCD SPRY2 SLC5A5 REV3L E2F3 S100A11 PTPRG MANSC1 SORT1 GALNT1 ADAP1 SH3PXD2A LARP1 PLCH2 CPLANE1 MAP2K1 MPG CBLN4 MEGF6 SHISAL2A PNPLA2 CCND1 TBPL1 MTHFR SFXN5 SLC44A4 CLINT1 OXR1 RCBTB2 STPG1 WNK1 OR2H2 CHRM4 ARID5B TECR TRIB1 PHKG1 FAM163A ABRA TAC3 RHBDL3 TTYH2 TK2 FADS2 TRPM5 DEGS2 IRF8 ALKBH5 CREG1 SRF MYH15 CCNO PDIA4 POLD3 FOXO1 MAB21L3 DPPA4 SUFU RAG1 GLIS3 HMX2 IQGAP2 SORL1 ST3GAL4 ANGPTL6 YIF1A TUBB1 TMEM86A ROBO3 NKD2 RHOG LIMD2 GFOD1 LOXHD1 DPF2 BMPR1A ZC3H12A TTLL11 PFKFB3 TECPR2 FGD4 PPP1R10 APCDD1 KIF5A MTCL2 ANKRD11 ZNF608 KATNAL1 EXT1 BRCA2 AIFM2 MACF1 NAA25 TNF HEATR6 ZCCHC24 MMP14 EEF1G TMEM17 EMILIN1 IFRD1 TNFAIP3 PCYT2 SLC12A9 COL22A1 IL1B TUBB COA1 ABCA3 KAZALD1 HSD17B8 ITLN1 IL2RB RSBN1 ZBTB34 HMGA2 SP7 TCN1 PLXND1 TAFA2 NRF1 ADGRA3 OLFML3 SH3RF3 BZW1 SND1 POR PIK3R5 NUDT16 ACTR3 NACC2 TRIM46 CPOX H6PD VSIG2 ROPN1L MTA3 SRPK2 FRMD4A CCR10 LDLRAP1 FAM91A1 SFXN2 CDH5 RINT1 SEMA4B RXRA C14orf132 NMUR1 MGP CMTM8 STAT5B YPEL4 CLMB SLAMF7 VARS1 SPTLC3 UBALD2 ARL6IP1 AFF4 CLMN KCNH3 GPR160 POLA2 SLX4IP EEF2K ZNF418 ABHD4 KLF13 ZBTB7B APOC4 TOX EVA1C AFF1 VNN1 METRNL SULT1C4 ZFAND3 UBALD1 FCRL3 CHD1L CPNE8 CCL1 GPIHBP1 RAB7A IL1R2 HLA-DMB AKAP11 BSPRY IL13 LARP4B MAST3 CHRNA5 FXYD2 IFFO2 MYH9 PTPRCAP CARD11 ITPKA SPSB1 CHST12 SPAG7 RRS1 CCDC170 BTG4 KLHL3 EPS8L1 ERICH1 MSC OSBPL7 KDM4B TBC1D8 ZNF474 WASHC4 RAD51B PIK3CD CEP68 DTL SYNJ2 QRFP PIM1 ZDHHC5 GAS7 ASPSCR1 LOXL3 ZNF697 COXFA4L2 PLEKHF2 TNFRSF13C QPRT CLIC3 GPR55 ANKRD39 IL23R LPAR3 LCAT VAMP5 AQP10 CD81 KCNQ1 TMED10 MAN1C1 RFT1 SYNGAP1 CERS6 SLC25A20 SPTBN5 CFAP119 TUT7 GSTO2 DNAJB14 NDUFS8 CDC42EP2 PTGDS SAFB KCTD10 EVL EFNA5 AP2A2 CHD9 PPP1R14B KCNA6 RUNX3 PLXNA1 GP9 MNT ERMP1 TTC7A ACAD11 ZNF624 TSHZ2 TBC1D16 DNAJA2 RNF220 OR5AU1 PRKAG2 RALGPS2 EGFL8 UNKL SMAD7 BLVRB CD302 TAOK3 ALDH3B1 DHTKD1 PXK TBC1D4 TNFSF4 C6orf132 SERP2 BRD1 EFNB2 GRAMD2A PPM1L PIM2 PTGIR SPEF1 PRDM6 MCPH1 KIF5B HEYL CLNK PHRF1 CENPT STK24 PEBP4 SWSAP1 GLB1L2 HACL2 SLC25A46 FOXJ1 ZNF516 CACNA2D4 TEAD2 CPT2 FOXJ3 HLCS ITPRIP DPF3 METTL24 EFHD2 CYRIB IL21R IL2RA SMIM3 ZFP69 ROCK2 NTHL1 ARHGAP10 NFE2 AVIL CAMTA1 ZFP64 DOCK1 EPHX1 AMBRA1 SACS S1PR1 PCYT1A DBX1 STK38L EHD4 SLC3A1 SNX8 CDH3 PAQR7 MOB3C SGTA OAT CDCP2 TAP1 RHOH NR2C2 MEST PEAR1 LIMS1 SEPTIN9 GPR50 SLC16A11 QPCT SSBP2 APOBR PRSS23 NBPF1 KLHL21 B3GNT7 ANXA1 ZNF423 NDFIP1 PLK3 TGFBI TM4SF1 GIPR BLMH NOL4L UBA7 ETV6 TARBP1 LYZ KSR1 SLC38A2 PPP1R42 SLCO4A1 HTRA4 CD300LB RESF1 RASSF2 MACROD1 TK1 IL36G STAB1 NAALADL1 RNASET2 EIF4A3 XPO6 CD3E DIXDC1 SPNS2 JARID2 SCHIP1 SIX2 IRS1 LRRC8B DENND2D CARS2 CSRNP1 NWD1 ENTPD7 CTPS1 DPM2 SALL4 ELFN2 LCK USP36 LMTK2 LRIG1 DUSP2 KMT2A PLEKHG3 DYNLT5 SPMIP4 SUSD5 ASB2 ILDR2 CRYBB1 PEX14 FAM169A PDSS2 ATP10A LSM12 SCARA5 ISG20 SLC27A3 RCN1 FITM2 ADISSP IL7R HDAC4 BCL2L2 NHS MYO1D CD22 INPP5A TMEM40 CORO7 TAPBPL AOX1 SPATA2L CHD6 CNN3 CROCC NFIX BLVRA SAP30BP HECW2 DCBLD2 PTP4A1 MAP3K14 MTHFD1L SLC16A10 SPTB TSPAN13 WIPF2 RIPK3 ITGA5 FOXK2 ZNF704 SLC25A17 CRYL1 BNIP3 ABHD16B EAF1 TLE2 STYXL1 MRPL1 FBXL15 ZNF853 ZSCAN9 RTN4RL2 PLS3 RIF1 MYBPHL MRPL23 ROBO4 PPP6R2 FFAR4 TOR4A C5AR2 LENG8 SDK2 ARIH1 TSNARE1 SNX27 TUBGCP2 TOLLIP C1orf216 SLC11A2 RSPH9 GXYLT2 CCN5 ALLC EPOR SAMD4B KIF1B CBFA2T3 PSTPIP2 SLC6A16 TBC1D2 CDKAL1 DNAJB1 PITPNM2 RAB19 RBP5 MED13L SSH2 ATXN7L2 TMEM125 DIP2C RBM26 NYAP1 TIAM2 TMEM256 PYM1 KLHL36 DNHD1 VIPR2 GNG12 CARHSP1 TTC7B KIAA0319L HES5 CDC42EP1 CDC42BPB NUCKS1 B3GNT6 HECA TLCD3B MBOAT1 PPP2R2C CAND1 USE1 KDM1B EGR3 FARSA PIGV OR5A2 MERTK CBX7 C20orf141 SGPP2 HEG1 BUB1 FLI1 NBEAL2 DAPK1 CYTH3 ZNF787 TPM3 PPP1R36 RHOU WDR90 TMEM240 PAK2 GTF3C1 FGF17 ZNF496 PELI2 LMO4 SH3PXD2B ACER3 LMO7 NFIA HOXB2 KLHDC8B GBX2 SLC25A24 PMF1 CDK14 AIP CHRNA6 SFXN4 BCAT1 C1QTNF7 CRAMP1 BRF1 JMJD6 ZBED3 STAM TRIP4 NKX2-3 TDP2 HMG20B DEFB132 KAT6B CLDND2 KLHDC7B NTN4 FNDC11 GJB2 EFEMP2 PURA REST XKR6 GALNT2 TRIM62 RIPOR3 RFX7 TMC8 TIMP2 LOXL1 MIDN STAC ABTB3 ODAD4 MAP4K2 COL21A1 RAPGEF5 TRAPPC3 DRAXIN EFCAB12 RORA GRK5 SIAH2 DNASE1L2 ZNF598 RABEP2 CDC42EP5 TRMT6 TGFB3 EPDR1 TRPM2 CBX4 EXOC6B SLAIN2 NEIL1 IQGAP3 TET3 PLVAP HK2 LFNG POU3F3 CDHR2 SLC5A2 TRERF1 ALDH2 SLC25A28 CLPB SLIT1 MDC1 CPNE9 FAM117A MYOM2 CUBN NRIP1 SOCS3 NDST1 GDF11 FLOT1 THOP1 SNTB1 GLI4 GDPD5 ZBTB17 VOPP1 CREB3L2 NET1 MAGI2 BLOC1S1 AHDC1 SNED1 FAM222A MTURN ZP1 DCPS FKBP5 PRKCA MBOAT4 TMEM229B RAB40B HTR1A TRABD2A BRD3 GCFC2 TRIM16 PRDM11 ST8SIA6 LPAR2 NFKBIA SPRYD3 NT5M MANBA MESP2 SERPINB9 SKI PIK3R1 CCR8 TCEA2 SMAD3 OPA3 DGKD LRP1 SGPL1 MAP3K11 G0S2 MYO5C PAG1 SIPA1L1 ZFTA DHX9 CFD IRF4 CFAP20 USP47 PRKCE C2orf76 CFAP299 MLLT6 GPX3 PPP1CC B3GNT8 PDIA6 CIB3 TG SLC49A3 WASF2 PEX6 SH2B2 SNORC CAPN12 KCNE3 GMPR IGFBP7 GPC6 BCL3 PNMT ZNF280B ADIPOQ GALNT6 NTAN1 ARMC7 SORCS2 C20orf96 OSBPL11 TGFB1 CLIC1 ZFYVE28 TLK1 STK32C NOL12 ATOH8 LPCAT1 CDK5R1 MXRA8 ASB16 FBXO36 CCDC106 HDAC2 ZNF653 NKAPL ZMYM4 ADAM11 VENTX SIGLEC15 KCTD5 APPL1 SMIM14 LCN10 FAM20B NLRC5 COX4I2 ATP10B MTA2 STING1 RNF130 JAM3 IKZF4 MOB3A ECI1 NOTCH1 RGS14 CSRP2 FBXO10 TBC1D1 GP5 ITGAE ARL6IP5 HLA-DMA GFRA3 SLC38A12 PACC1 CACNB1 SLC9A3 ITGA2B HLA-DOB GPR149 PET117 AHRR CCL16 ADAM19 DDAH2 PPARGC1B VWA5B2 MYO1A LIPE DECR1 TLCD3A CNKSR3 STAMBPL1 CABCOCO1 TGIF2 ENDOD1 DAP PAFAH1B1 STX12 FUZ PDK4 PFKP ZSCAN16 OR52W1 CLCN6 LRMDA KIAA1614 LIAT1 SOX13 IRAG2 RAB31 ZNF844 TECPR1 RRAS FBXO39 DUSP16 HPGDS CLDN7 OCSTAMP FLRT2 NEURL1B FOXP1 PPFIA3 TMEM109 MBD6 CYSTM1 ANP32A PRR7 ACSS1 IL16 PLEKHA7 IPO9 DACT2 LIPN ANKRD13A PRDM1 TBC1D20 KIFBP DNAJC5 TBC1D10B ESYT2 TACC1 IL18RAP TCEANC GIMAP5 SECISBP2L TBATA GALNT3 PPP1R2 UBXN10 KRT8 ID3 BATF2 TNIP3 SLC2A1 ERGIC1 RASL10B PLEKHO2 SYCE3 MNAT1 BEAN1 C1orf105 MTMR7 LY6G5C PARP16 LAMB2 REEP4 GPSM2 MTHFD2L CD2AP SLC25A25 CCDC33 EEIG2 C21orf58 SAMD3 PTPN14 SESN1 HBEGF RNF2 SPIRE2 FRYL ST6GALNAC6 ULK4 INAVA HHIP ABCB8 KLHL18 HS6ST1 SIDT1 LMBRD1 ABHD6 RHPN1 TRPS1 RASGEF1A ESAM FBXL18 SLC35D2 TCIRG1 FAM53B COTL1 WDR86 MCF2L2 RIMS3 MSRB2 BMP6 BGLAP PTGDR2 SPATS1 TSPAN5 RNF103 B3GLCT NOP53 TAF4 HK3 ZAP70 BAZ2B ASPHD2 CRIP1 ATP6V0E1 CNOT4 CCDC88C ITPR3 CMC1 SLC35A3 KASH5 XYLT1 CD6 ALDH1A3 ZBTB38 FAM171A1 CYP46A1 CLMP FBXL14 GIMAP1 P2RX1 ADCY3 APOBEC3A N4BP3 FSTL3 ANGPT4 CYGB ACTN4 LOC728743 ARHGAP45 TEN1 FANCE CX3CL1 TRIT1 GARIN3 RTL3 GSAP ZBTB18 MVB12A CCDC57 CBARP CHST6 AGPAT4 SNPH MATCAP1 ZSWIM4 ELFN1 S100A8 OPN3 MGARP CHRNE VWCE PPP1R3E IL12RB2 NLK FOXJ2 JAK1 LMO2 LRPAP1 TTC23L C17orf75 DSCAML1 RPS6KB2 FSTL4 AVPI1 IFNGR2 C22orf15 R3HCC1L MRC2 TTC38 SYNDIG1 FAM219B TIFAB CRTC2 HELZ HTRA3 MEX3C AGFG2 ZFP36L1 ATG5 GINS4 ABCA8 ITCH SLAMF1 IPMK KLRG1 NIBAN3 MAP3K12 LRP5 IDNK PHLDB1 FBRSL1 LRP6 RAB27A PLXNC1 MXRA5 UVRAG HTT NSMCE1 ACAP2 TNFRSF1A TBL1XR1 SLC20A1 IGFBP5 NXPH4 APMAP DNAJB6 CBLN3 TMEM45B RASA3 SLCO2A1 MYH6 KCNAB3 PLA1A NPHP4 TLCD5 VANGL1 SDC3 B3GALNT2 STAT5A NOD1 HLA-E KLHL29 PIK3C2B KLF2 TRIP6 CRACDL TRPC3 PIK3R2 SECTM1 PFKFB4 PBX1 MREG COL16A1 ITFG1 IGF2R HLA-DPA1 ATOSA ANKRD29 S100A9 MRTFA PIEZO1 IL19 CD177 SCML4 RAI1 AQP6 POMT2 NXN MYLK4 FUCA2 DNAJC9 RIMKLA ARAP1 PTK6 PDGFC PER1 TMEM87B PAX5 SART3 PHETA2 ATP1A3 TIGD3 IVNS1ABP EBF1 LY96 MLXIP CPEB4 BHLHE40 B4GALNT3 CORIN HPS3 LAMA5 GASK1A IRS2 PRUNE1 TSPAN32 MSGN1 TRIL UNC5B COX19 PLA2G4D MEGF8 RIN2 PRDM8 TSPYL4 CD1D CFAP92 LPAR5 ZNRF1 THEM4 MGAT5B REN RAB38 WDR88 HGSNAT ACTB SFRP2 CRADD STOML1 SPDEF ANKS1A TGFBR3 CLDN11 BRS3 USP18 RAB8B MAP1A FAH STARD3NL CXXC5 RPH3AL MS4A4A SMO MICALL2 ATP8A2 PRMT7 PRKCH GNA13 NDUFS4 NEK7 DCUN1D1 ZFPM2 KBTBD11 LBH EHF ZNF343 CMIP ROR2 MMP23B NOL3 NIPAL3 DPP6 RESP18 SLURP1 PPP1R15A SH2D7 PRDX6 PHC1 ZNF592 JSRP1 LGR4 NGF TSPAN18 SUCLG2 UCHL1 SAMD14 TBKBP1 AQP1 SIK3 LASP1 LCP1 F2RL1 IL31RA TCEANC2 TLR9 COL1A1 TSC22D1 SH3BGRL3 FAM174B TTC9 NFE2L3 LAYN IL20RB MPI SHROOM3 SAYSD1 PECAM1 STRA8 HMOX1 EMC3 NAA30 ATG9B SETD5 WWOX TEAD3 UBL3 POU2F1 NAPB ADGB ARHGEF3 EFHC2 RTKN ATAD5 XXYLT1 DHRS3 SGK3 SNRPF TOGARAM2 PTH1R UAP1L1 ZNF395 RNF144B TAMALIN TMEM26 NR4A2 LDB1 ARHGEF28 FHL3 ANKRD52 SBF2 DDAH1 CCDC12 IGF1R CHST11 ERN1 TBC1D9 CA6 PHGDH CEL GNG7 ARHGAP22 ADGRA1 SNX29 PTCRA AEN PGS1 HEXIM2 LDLRAD2 CLEC3B ARFGEF2 DBNDD1 PCNX2 RFX8 TAL1 ANKRD33B GPX2 WIPF1 ERI1 ARMH3 PAQR3 DENND3 HS1BP3 CDK2AP1 RAB42 SEPTIN1 RAB20 CD84 PBX4 EFCC1 QRICH2 TLR6 RFX1 DLL4 CCDC6 UCP2 RP1L1 PEX5L VPREB1 PLD2 S100A2 AGBL3 OTULINL FAM13A GPR151 MICAL2 CA5A DTX1 ZMIZ1 GCNT2 PAX1 HS3ST3B1 CALCOCO2 DDR1 PHLPP1 HEXA KIF1C CDC42EP4 ZC3H4 CD72 TLX2 SCAF8 DCP1B MECOM HCK ZBTB2 MESP1 ARL8A H4C16 FGFBP1 KPTN KIF21B NPTX1 DCC MYO1C ZCCHC14 SLC16A5 FOXK1 ARRDC5 STK17A ANKRD44 TRIM8 GRAMD4 RBM45 TNS3 GPSM3 CD40LG SGIP1 LHFPL2 GSTA4 FAM20C RAVER1 UBE2O ZNF710 ZMYND10 AJUBA NELFA CALB1 YWHAG MAN2B1 RBM20 CBX5 SVIL MAN2A2 TRAK1 GAK C1orf21 TMEM43 GLT1D1 ZBTB25 CHD7 DUSP23 REM2 MGAT5 APOL6 CDIP1 FYN NPTX2 RFLNA FMNL2 TMOD4 MLLT1 PODN SOX18 FAM107B TBX21 LIPC SHANK1 PCP4L1 TIMM13 ITGAX FOSL2 IL18 ARHGEF16 BARX1 DRC5 PHETA1 ATOSB TPST2 PITX3 SSRP1 TRAF1 ATF7IP RPS6KA1 NFAM1 HOXB4 TRANK1 ARPP21 FAXDC2 FXYD7 PCGF3 BATF PNOC NOD2 SRSF12 CHSY1 BAIAP3 SLC43A1 SLC22A23 ETS1 C8orf58 BIK OLFML2A PTPN6 PDE6A ZNF366 MFAP4 SLC9A1 SOAT1 CTCF INO80 ITGA2 ARHGAP27 GIMAP4 CERK SH3BP5L ERI3 SPATS2 SMPD3 ARVCF EPHB6 SDCBP2 BCL9 FBLN5 MUC2 ACSBG1 ZDHHC1 DCBLD1 RAB32 RIPOR1 CLPTM1L BCL2L15 TIE1 LPIN1 LSG1 RGS6 CD5L ZC3H3 PTGFRN ARHGAP31 KIF14 PACSIN1 NEXN DOK2 GPR25 LCN8 SPATA24 PLEKHG1 TASP1 SST GPRC5A PRR29 IRF1 CAPZB ABCB6 SIGLEC12 IPO11 ZFP42 FASLG KCTD13 SLC16A7 KIAA0513 LSM4 TTLL3 MICAL3 DRC10 FAM177B SERINC5 DES PTPRA PPP2R5B PIGS UBAC1 ERP44 L3MBTL4 ATAD2B LETM1 CIMIP5 FFAR2 STARD9 ELK3 GPR84 ATXN2 NT5E TMEM187 PGAP1 SLC2A5 RFFL ARAP3 ALOX5AP LYRM9 ZNF641 CA9 IBTK RTF1 AVP WIPI1 HLA-B ELMOD2 KCNS1 GBE1 COMMD3 PLCH1 B3GNT9 PPM1F SOCS2 UXS1 TAS1R3 C3orf18 PHYKPL CHN2 RAB11FIP4 RPS3A BTBD19 TCERG1L AMN SYDE1 SLC6A9 AGK RNF186 MAPKAPK3 ADGRD1 CLDN1 SFRP4 NUP210 PDE4DIP NCLN LAMB1 ZNF124 SLC22A15 SUSD6 CRIM1 CCL18 B2M IGFBP4 ABTB2 SPEG NCMAP CEMIP ANTKMT SOBP SERPINB1 IFNG LZTS2 RFTN1 MED9 CCNJL NPPB GZMM HOXB3 SRSF4 ZNF337 FOXI2 SEZ6L PYROXD2 RIPK4 SLC40A1 YY1 IGF2BP3 PHACTR1 SLC25A12 SLC7A11 RNF166 CD19 ANKRD27 PIMREG CUX2 NQO2 NDUFS5 FOXN2 TRPC1 TC2N GOLT1A S100P KDM2B ARHGAP21 ZBTB48 LIMK1 GPX7 GPR157 MATK HIP1 ZNF575 CABP4 MIPEP SDE2 UTRN EPHA2 BHMT2 ANGEL1 TMEM120B TXNDC11 NHLRC1 GPR3 FAM24A KRCC1 GRIN2D PDXK TRIM40 VAMP8 SOCS1 CD9 TMEM245 MPL FADS6 ELMO1 BAG3 TMEM132D IKBKB EEIG1 SPIDR MYBPC2 DAB2IP ZHX2 RBMS2 KLRD1 LGALS3BP TTLL5 MACC1 ASCC2 OLFM2 SPRED2 ACACB TNFRSF17 KCNIP1 EXOC2 SYTL3 GAPDH LAPTM5 ARIH2 MEF2D RCAN3 SMCO4 SIAH3 CELSR1 BORCS6 TMEM119 DOK1 MYCBP2 EPAS1 RASIP1 RNF126 LRG1 DDIT4 KNCN TNN PLA2G15 IL2RG MAP3K5 TEX30 LRRFIP1 VPS37B SSH3 ARPC3 IL23A LDHB GNAI1 RYBP GPD1 APBA3 SEMA4C ZNF83 MAP3K6 SCAP RAX2 LYSMD4 DGKA SLC48A1 IPO13 EXOC6 ADCY7 BAHCC1 PRXL2A LRRC47 LSP1 HEY2 SPATA6 ARHGEF10 SOX5 C6orf47 COPRS QTGAL MTHFD1 CTSK AOPEP PLOD1 MTA1 LEFTY2 NOTCH4 SLC43A2 FMN1 CXCL2 STK40 NKX3-1 AHCYL1 PCNX3 RNF183 LNX2 MST1R ADGRE1 ST3GAL6 SDC2 LIMK2 AHNAK B3GALT4 GUCY1B1 KLHL26 SLC18A2 SERINC2 INTS3 CERS4 BTG2 CLEC4F HEXD MEIS1 OLFML1 SBF1 DOCK10 NRROS GLS VAC14 RHOBTB3 KCNA3 SH3BP5 PDLIM1 DDX60 N4BP1 LIN9 DLG5 TSKU CCND2 DOCK2 PARD6B ZNF442 IKBKE ARID3A ITK COL9A3 LRRN4CL GABRR2 PTDSS1 FAM117B SKAP2 NAGLU GNA12 SCFD2 CLOCK NUB1 NME3 MYL12A CFAP90 ST14 MAP2K2 NMNAT3 RPL22 LCN6 TRIM26 LAPTM4B SPARC SLC12A8 TRA2B ADCY9 KCNJ4 SLC17A9 RGS10 PLCB2 SBNO2 CCR6 SH3TC1 DCAF12 ITGB7 CHMP7 TRAM2 SIN3B CHRNB4 DBP HIVEP1 HSP90AB1 PTGER2 TANC2 YBX1 RASAL1 DNAH9 LGALS1 VGLL4 ELOF1 FURIN LRRC1 GNA15 RAD54L2 MAML2 PDCD1 PRDM13 DGKZ DOCK5 SLC25A30 GGH CPQ FAM241A SLC22A8 RASGRP3 ATP6V0C ZNF513 RIN3 CORO2B FLT3 PIP5K1C PIP4P2 TAB3 DCDC2B SESN2 BTD COL4A2 LDAH ARAP2 FBN1 SLC15A4 GPRIN1 ADORA2B JMJD8 FARP2 ARRDC1 ATAD3C TRIM15 LGALS2 DUOXA2 PIM3 NIBAN1 NT5DC1 CD248 CPNE2 ARMC9 RANBP9 SGF29 SFSWAP DIPK1A MROH6 SERPINB6 ABCA1 CEP85 BARD1 HES1 RGS1 MAFK TMPRSS13 RTP5 TNFRSF4 GNG2 PROCR COG3 CACHD1 ITPKB DACT3 LMTK1 HAPSTR1 MEX3D DNAAF5 CTRB2 GAL3ST4 PKDCC GALNT7 ARK2C SHF IFT140 GPR15LG CLC ARHGEF19 CRHBP ADGRG3 SOWAHD PGM1 PLEKHA6 DNAAF11 TMEM101 SLC33A2 ANKRD34A IL27RA TINAGL1 NYNRIN SDCCAG8 ZC3H12D LIMD1 CHST14 FAF1 SLC38A10 EVA1B SPTLC2 COMMD4 SMIM11 ZNRF3 TXNRD2 TSBP1 FLII SH3GL1 NCKAP1L ST3GAL2 NHERF1 ZNF335 SOAT2 GRB10 SFRP5 TP73 SPTSSB HLA-DOA AK3 HOXA9 PRIM2 LTBR GDF10 OXT NAV1 AKAP5 GRHL2 FAM167A TPP2 SNCG COBL SLC20A2 TNFRSF1B RPS11 MAP3K7CL ZNF433 PRR16 EOGT NEURL3 DAND5 SLC17A1 CAPN5 PSD2 MCU CPD ANXA4 MARCHF10 ECE1 TOP1MT TET2 HERC5 SLC12A7 SLC6A1 CDC42EP3 GSTA3 CKM NDUFC2 PTGDR FCER1G GOLGA7B AOAH LRRC8C NFIL3 CCDC97 CXCR5 CPM XYLT2 GPRC5B SLFN12L IFITM1 BCL2 IQSEC1 TSPAN1 CD4 CYTIP IKZF1 ADAMTS17 EEPD1 USP7 RIN1 FGF11 MTMR4 LTC4S RNASE2 JAZF1 SPMIP7 ZBTB47 LRP4 RILP SLC19A1 SPSB4 MVB12B PGLYRP2 GSTP1 VAX2 CETP GALNT5 ANKRD40 PHLDB3 EHD1 RAPGEF4 MCMBP ZFC3H1 TRIO SLC11A1 CES3 MMP9 POU2AF1 MRPL58 USP38 SEMA4A NEDD4 HRH3 UGT3A1 TMEM52B ZFPM1 PPP1R26 SMYD5 ADORA2A LIME1 LSM11 MMP11 PLAAT2 MAML3 MAP3K1 PBX2 SCT NINJ1 TTBK1 HPD PDE7A DIS3L2 PAPLN SHOC2 TBC1D10A GNB1 HMGXB3 PNMA1 EOMES ANKRD22 C19orf38 WDR48 CYRIA ZZZ3 TFR2 HCFC2 PRTFDC1 MICU2 UPF1 SNRNP48 OTULIN TTLL4 NT5C1A SLC4A1 FNTB C1orf174 CELF5 C1GALT1 HCFC1 GPBP1L1 PEAK3 CPNE5 CNR2 FHDC1 ATL3 SYT12 SEMA5B ITGA10 MIDEAS SUSD4 SLFN13 TYRO3 ZBTB7A GDF3 FCRLA GPR6 TXNRD1 LBX2 RGS17 POU6F1 FGFBP2 ACSF2 IFI44L LPIN3 SLC25A29 HES2 BCO1 RALB P4HA3 ACVR1 HRK LSM7 CEBPE CFAP58 RAB6B ITGA9 CFAP107 FNIP2 EPHB3 CCDC150 ITGB2 AK1 SLC49A4 GLTP COL5A1 SLC35F6 RINL GRAP2 PARVA GSE1 GAS2L2 FAM167B TENT5A ST3GAL5 CD1C XPNPEP2 DCAF7 COX6A2 SLC47A1 C4BPA CDH23 AGO1 GNPNAT1 E2F1 HHEX UBE2F FBN3 ADCY4 TMEM181 CAVIN1 BTK ABHD1 RARA TRAK2 MINPP1 NHSL3 NDUFS6 JAGN1 ATN1

Column: pone.0182455.s006.xlsx-CD4T-UCSC_RefGene_Name
Genes (155): BST2 NDUFAF6 RPS6KA2 SENP5 TPP1 ANKRD11 SLC25A12 SPSB1 LDAH TSPAN18 ITGB6 CHSY1 UNKL DHX9 ZBTB7A BRCA2 CHCHD6 CD8A ENTHD1 RSPH14 HS3ST3B1 ELP3 ADARB2 CNKSR3 RIPOR2 N4BP3 TEX19 CMC2 SH3PXD2A F5 NKG7 CDK4 LRFN3 B3GALT4 NFIC FANCE BCAT1 TRIO VPS26C SNX31 TFAP2E FMN1 SLC11A2 SLC35D4 KIFC1 GLT1D1 PRKD3 ITGA4 RETNLB TPRG1 TMT1A CCR8 MLLT6 EXOC2 WSB2 FBXL17 PRADC1 MSRB2 UNC13D CUL1 ARHGAP35 WDR86 ATG14 FAM53B ATP10D MAN1A1 LMF1 PIK3CD PAGE2 FYCO1 ZNF787 AXIN2 CCDC167 C1QTNF2 DTX4 RCSD1 GLCCI1 CD4 KIAA0930 TMPRSS13 C12orf75 ALDOA FYN EYA3 CD40LG LIMK1 MINPP1 CUL9 MVB12A ACER3 SOD1 C1QL4 PEAK3 CRTAC1 COPG1 SKI JMJD1C DHX34 H3-3B CAMSAP1 JCAD PRKCZ LETM1 RORA SYP DIS3L RGL1 H1-1 VPS39 CDC42EP1 PELI2 GPSM3 GALM CLDND2 PKN1 TAS1R3 CWF19L1 ADD3 NINJ2 FGFBP2 TLR5 ZNF428 STOX2 BTBD7 SLC25A17 MIOX PAGE2B DRAM1 AOAH FANCA USP10 CDH22 TIMELESS SLC7A4 SMAD3 HLA-DPB1 EPC2 TNRC6A NSD3 NOS3 RRAGD MYO1F MFHAS1 MRTFB WWOX HIVEP2 PRKCI ECHDC2 ZMIZ1 CCNH HLA-DOA FLOT1 ICOS FBXL16 PRDM13

Column: pone.0182455.s006.xlsx-CD8T-UCSC_RefGene_Name
Genes (110): GAL3ST4 CD8A LAMC1 NRM SYT17 FZD8 JAZF1 LYL1 ANKRD11 P2RX7 ZC3H3 ZNF608 PXDC1 ZNF395 FBXO32 QPCT RAB36 CAPZB LFNG SHROOM3 DAPK2 ERC2 SNTG2 TTC39A SNX13 MAP3K1 ULK1 TFCP2L1 VIPR2 TRRAP RASGRF2 BRD1 C14orf132 ZNF572 KIF5C MTSS2 AKNA LGALSL PHETA2 CRTAM FBXL18 FAM219B TTC24 MRC2 JADE2 GPR135 ZBTB7B PRSS27 SUSD4 ELAPOR2 ST8SIA5 PLEKHO2 SLC16A5 DAGLA FRMD4A NFE2L3 CD248 PRADC1 SCAND3 CACNA2D3 NAGK ADARB2 FAM78B BTN1A1 SLAMF8 ALOX5 ZFP41 TNS2 PCNT EPHX2 NLRP6 SLC2A12 SEMA5A ABHD5 TPRG1 MED13L SLC12A7 CAMLG AOPEP PRRC2B SECTM1 CDON MCOLN3 MYRIP XYLT2 SLC1A2 TENM4 WRAP73 ARL9 CCND1 S100B CLIC6 NFIX PIEZO1 PIK3CD AHRR RDH14 TSPAN12 HSPB1 PLK2 AFF1 TESK2 KLHL14 CYB5R2 RPH3AL FOXK1 A4GALT SPEN NIFK DTX1

Column: pone.0182455.s006.xlsx-CD14Mono-UCSC_RefGene_Name
Genes (241): RARA TMCO1 SERPINF1 PDGFRB ZNF282 LRRC74A MICAL2 RHOH ZFR2 CCDC88C STAT4 GARNL3 LEPROTL1 SPIDR STXBP6 FABP4 PINX1 SLC35F3 AKNAD1 SLCO4A1 ANKRD10 DSE FOXK1 FMN1 TTC7B YIPF4 GRAMD1B FBN1 PPP1R15A NUP210 TM4SF19 GNA12 C1QA CD9 ATP8B4 FBXW5 CRISPLD1 CD36 DUSP22 ETV6 FBXW4 ITGAD JAM3 KIF7 SAMD8 ALDOA MX1 KIAA0513 GDPD4 NMNAT3 SHCBP1 POLR1A BLK PFAS CD300E TRIM26 CHST15 STK40 ABHD6 SURF6 METRNL TSGA13 ADORA2A SLAMF6 MYH10 ARMC2 NCAPD2 CNIH3 RIN2 TTC7A RAB20 TSNARE1 HCN3 CDC42EP1 CLEC16A OLFML3 CETP HDAC4 GRIK4 FAM20C MAP3K8 SND1 SMG9 PCNT SLC17A2 IRF8 RNF217 BMPR1A TNRC6B XXYLT1 EVI5 AGT EPAS1 ZBTB34 SASH1 PPP1R27 ECH1 BIRC6 CDH26 SVIL HSP90AA1 C1orf54 DEPTOR RBM47 MTMR7 SUB1 PARP4 NECTIN4 TRPM1 EXTL3 LPP HIP1R TBC1D24 IGFL3 C4orf50 ATP1A2 INPP5A C11orf24 NIBAN2 DUSP1 PRKCE TMC1 MEFV SECTM1 EXOC2 MEF2D ECHS1 PLXNB2 SPTSSA ATP10A SIK1 PAG1 HEG1 NKAPL TRIO NACC2 TUBGCP2 CUEDC1 NUP93 SORBS3 UPK1B ACKR3 SLC67A2 TYK2 SCN11A SLC39A2 FRMD4A ICAM3 RCVRN FAR1 CACNA2D3 ZPR1 RTP2 IGF1R RPS19BP1 RXRA PFKP ANKRD55 CALHM6 FXYD7 BRAF MYO1D IQGAP3 TTYH2 RELB TMEM212 RAD51B TIMM10B ITGB5 UNC5C SLC44A2 DMC1 LRP1 TAF1B PSTPIP2 HLA-DMB RASA3 COLGALT1 GABARAP TMC3 SLC43A2 COIL NANOG RPH3AL RBM33 TRHR PTTG1IP ZFYVE28 CD1D EPHB4 SPTY2D1 NUDCD3 ACSM5 FER ERICH1 SYT6 LHFPL2 VPS52 PLBD1 LIPC KPNA5 SCAND3 KEL TNK2 RXRB XYLT1 KIF26B ZC3H3 MYO7B WRAP73 LY6D SHROOM3 TBK1 TNIP3 SKI RXFP1 ANKS1A SYT17 EPS8 PYY ASAP1 IFNGR1 ZBTB7A MTHFR IRF1 RCAN2 HCFC1 PLA2G2C SYTL3 CDC123 MYLK4 CAPN15 DEGS2 LACTB2 STX11 PSCA CDK9 PSMD8 SMYD2 IL23A BIK

Column: pone.0182455.s006.xlsx-Neu-UCSC_RefGene_Name
Genes (774): OR4D9 RGS14 IRS2 CDC42BPB CTHRC1 LRRC37B ITPK1 ENTHD1 GATAD2B PLBD1 SEC24D MLLT1 DRC1 CSNK1G2 GRAMD2A MCM2 KRT36 BRCA2 ATPAF2 ZC3H12D ATL3 DIDO1 DEFA4 LRRC47 DIP2C RCC1L ROR2 KIAA1549L PFKP UBXN4 NLRC3 VPS37B KAT6B WDR73 VWF FLOT1 MAML2 GAPT C10orf95 SUGCT PPP1R10 VWA8 SLC2A5 DCUN1D3 APOBEC2 VILL GPSM1 DICER1 FCHSD2 DTD2 PDE4D TNFAIP3 PCYT1A ZBTB32 TMPRSS9 DYNC1H1 SERINC5 CDO1 RFLNA GATD1 TONSL RPS6KA2 COTL1 SALL3 RALBP1 BIRC2 LGR5 BRD3 FHIP2A PDZD8 MLST8 PCGF3 PLAC8L1 RAB11FIP4 GFOD1 CLPB ENTPD7 ALKBH4 NRF1 SAP25 PRKCH NUMA1 KCNG2 VPS37C RUFY4 PISD RBM42 GNB2 SLMAP CDC42EP2 ZNF551 CAPN5 GMDS OXCT1 ADAR CDCP1 ARID5B LIPE DYM CAPZB TPST1 SLC2A8 DLK1 ZFYVE1 KRTAP5-9 TERF2 NCAPD2 CORO1C LSM2 RSBN1 INHBC ANKFY1 FURIN TDRD12 KMT2C NLRP1 MNT SH3RF3 TCN1 RNASE7 KRT85 UACA DOT1L NXN PGLYRP1 TNFRSF21 PHRF1 RTP3 IFT140 CLNK HSCB GPRC5B ANKRD11 SPMIP10 EPHA2 SLC29A3 SORL1 TP73 ALG14 MED26 TTLL5 FAM216B CD177 UBL4A ACACB SCARA5 ZC3H18 ANP32B TIMM13 PKN3 TAT ST3GAL4 TINCR PYGB MBD3 XKR5 GFPT2 ZFPM1 USP7 NXT2 TRIO DYNLL2 MYLK4 DNAH17 UNC119B AP3S1 POLD1 OR11G2 TANGO6 RSPO2 NKIRAS1 TCP11L2 PHAF1 CLC HK3 MYORG GPR137B CABIN1 DFFB SETD2 ARID3A SETD1A EEIG2 OR2B2 SLC10A6 DOP1B AVPI1 ZNF786 ATP10A CLEC5A NAXD IFRD1 OOEP DYNC2I2 EGLN1 SLC67A2 PADI4 NTN3 INPP5A FBXL14 KIF5C MEPCE BIN3 MAB21L3 CARD14 CCDC185 C2CD4B USP42 CDK3 TBCD MRC2 WWC2 NCAPG2 CCDC69 TTL MINDY3 CX3CR1 MEGF6 IGFBP7 PTDSS2 SYTL1 PFKFB3 EPS15L1 ATG16L2 PNMA3 KLHL36 PRRT4 GCA BCORL1 SNX8 RPA1 GNG7 RFTN2 BBS1 ZYG11A PSMD1 ODF2 COQ2 RBM26 SH2D4B UPF1 NPHP4 FANCE ARHGAP24 SLC44A4 SSUH2 KLF11 AGR2 SBNO2 NUP93 SH3BP1 ACAD8 UTP23 CPM STK32C SEMA6B F9 MGAT5 KIAA0513 RNF32 TRIM71 SACS EPC2 TP53INP2 CSMD1 FYCO1 MTDH DRAXIN EVPL TNRC18 LONP1 HCLS1 STK40 C11orf91 VMP1 OPA3 KIF21B ZNF19 ZZEF1 ZFR2 BCL2L15 TRIM40 TXK LASP1 TUBB1 GET4 GALNS WWTR1 TADA2B ARHGEF10 GDE1 LPIN1 MCPH1 THOC7 BMX CD81 NAA50 SGIP1 SPINK8 MED27 ZBTB17 BAIAP2L1 ARG1 ADGRG3 PAG1 PNLDC1 ASTL ANO7 PLXNA3 ANKRD22 BBS12 PLIN4 ECT2 CEP350 CMA1 LPIN2 ASB1 LMOD3 SSU72 SGSH PEX14 IGF1R COL23A1 SMPD3 GEMIN4 KDR SPATA21 ZNF784 NKAIN2 ATP6AP2 RAB27A IL12RB2 PCNX2 SH3BP4 GXYLT2 ZBTB38 MIIP PSMB7 CAPN1 STAT5B GRK3 DVL1 FAM50B PIK3CB LRP2 SCD TRAK1 PPP1R3E ARL8B AACS ANKH MARCHF4 TRAPPC12 DOC2B XXYLT1 KBTBD11 NUP37 UBAC1 KDM4B ANKLE2 IL20 GRHL2 ASPSCR1 HTT AP2A2 HMGB1 RAB41 ZC3H11A ELK3 GPAT4 TPRG1L GUSB QTGAL UBE3C CHI3L1 DDX51 LEKR1 TBC1D1 WRAP73 TSBP1 DAGLA STAT4 IL17D ANKRD33B VAC14 DEXI LRCH3 CAB39L SLC7A5 GGT1 FAH WDPCP PTRH2 PDK2 UNC13D RPS18 SEC62 UQCRH TENM2 SFT2D1 ARHGAP15 MRPS18B SFXN1 JAZF1 LHCGR DPYSL2 KANSL1 CNOT12 AKAP1 RFLNB SLC25A37 DCAF5 NOTCH3 CLEC9A TMEM53 CNST SH3BP5L CHD7 U2SURP HECA UQCC6 KLHDC4 SLC39A4 TK1 JARID2 HSPA5 TOLLIP EIPR1 RAPGEFL1 ST14 KICS2 PGS1 UNKL EMSY SGMS1 FOXK2 COX19 LRMDA LPCAT1 TBL1XR1 CNIH1 NOTCH2 TNPO1 VTI1A CEBPE GPR4 SH3PXD2A GASK1A ZBED4 TRPM6 CARS2 UQCRFS1 AREL1 IRGC RCVRN KATNIP DGKE NELFE GFRA3 MYH10 OR5H2 PRG2 CCL27 B3GALT4 ARHGDIA RAB11B CRB1 TMOD3 CBR3 SLX4 UXS1 ST6GALNAC1 LPCAT2 PDE6H OLFML2A ABCC2 DNAH10 FAR2 SERTAD2 CEACAM6 COQ9 CDCA5 FAM107B ENPP6 CPNE6 DMXL2 PLEKHO2 LMX1B RIN1 GRAMD4 ATP9B MTMR7 ASCC1 STX18 C12orf43 ZDHHC2 AGR3 PEAK3 YWHAH SLC9A8 ERBB3 SNTG1 HDAC4 HOXA3 KPNA6 GNA12 TNXB TMC8 GNAO1 FNDC4 ZAR1 NTNG2 C2orf68 TRIM15 BASP1 CRYBB1 ZSWIM8 CPSF4L GATAD2A OR3A2 AMPD3 CAD LGALS4 AFF3 MYLK2 SEC61A1 NDUFA11 HSD17B2 NOS3 ZDHHC24 CCDC57 RUNX1 TANC2 TSPAN16 DPP9 SLC25A1 CAMSAP1 AGPAT4 LHFPL5 POC5 GPR45 LYG2 ICMT USB1 DNAJC17 RNF222 CAP2 SDF2L1 CHRNG CBFA2T3 ZNF175 SERPINB6 TNFSF10 G6PC1 DAPK2 EP400 PIP4K2A ZNF646 DCTN2 TMED3 GRB10 KL DYRK4 TMEM63A COL17A1 REC114 NFE2L3 SEC14L3 POLA1 RAET1G IL1R1 RABAC1 PPP1R27 DNAH5 DENND3 MTA1 KRT12 SLC45A4 FMNL1 SOBP GFI1 ZNF526 TACC3 CHIT1 IL17B TRIM27 DPYSL3 PXDC1 UTS2R CDHR1 PRRC2A HDHD5 SUSD3 NATD1 TMEM181 VIPR2 FAM168A CCDC157 CBX6 PLPPR3 CNDP1 GTF3C1 TRIM26 CRYBG3 MRPL3 WFDC5 PCOLCE ADAMTS3 ARID5A ALOX5 LNPK SLC28A3 TOR1B ATAT1 MAFK RASGEF1C PAXIP1 DYNAP BNIP3L ZHX2 GBE1 NOTCH4 ADAM30 CTNNAL1 ELANE BAHCC1 GOLGA3 SORCS3 INTS1 CBS GORASP2 DOCK1 PHACTR1 TAF2 SH3BP5 PIK3C2B ABHD17C FBRSL1 YEATS2 AGTPBP1 WDR64 PGBD1 STK39 PTPN9 TENT5C IFT38 ZNF337 RYBP MAMLD1 TREM1 MED12L LRP1 LRIG1 VPS53 DEFA6 KCNH8 CRISPLD2 SCAF1 EMP1 BRD4 NUP214 DNAH2 SPRYD4 P4HB GCNT2 PEF1 CATSPER1 SHQ1 FGD4 ATG5 CLIP3 RAB21 RIMKLA SEPTIN11 SRCAP DEF8 LMAN2 RNF115 TMEM88 VPS33A SFSWAP SLC9D1 MAN2A2 ZNF800 ADGRB1 PLPBP VRK1 RIPOR3 NTM MAPK8IP1 PATL2 COPRS STAM CAPN15 NAA25 HEPN1 RXRA AK2 BST1 EVL UCKL1 RER1 C6orf89 TRIM66 TAS1R2 RILPL2 TOP6BL WDR20 MDP1 CCDC141 FAM193A CILP2 ESRRA PIEZO1 CCDC88B NOTCH1 CECR2 TM4SF19 PHGR1 LARP4B SORCS2 ATP8B4 A2ML1 GLTP BMPR1A DEAF1 ELL2 P2RX4 REXO1 CASKIN1 MSRB1 KCNN4 ZNF853 NAPA S100A5 CSNK2A2 KSR1 CIITA SH3RF1 FAM9C AGPS GRN SPTBN1 RASA3 AMBRA1 MLNR GDI1 SDCCAG8 ZNF609 UCHL3 GPI ITPKB CPQ DIPK1B WIPI1 ABCC8 SYNGAP1 PNMA8B RAD9A PXDN MYO16 CEACAM8 TIMP2 PDE7B MICAL2 DNAJB6 HEXA PATJ TRMT44 ZKSCAN1 ETS1 PTPRE PROZ LRPAP1

Column: pone.0182455.s006.xlsx-NK-UCSC_RefGene_Name
Genes (533): PARP1 TSPAN32 SLC35D3 SLC16A9 IFITM5 CSNK1G2 BZW1 NGFR EEFSEC PTPRA FSIP1 METRNL AMZ1 JAK1 MED13L ADGRA1 PDZK1 IGF2R RAB3GAP1 PDXK OVOL1 ERN1 RIN3 ZGRF1 RBPMS2 FER GNA14 PPP3CC ADAM17 GRAMD2B APOM CRIM1 TENT4A ZNF843 KAT6B DNAH6 NANP TXK FAM81B ARPC1B NADK GAL3ST4 PRRC2B MAP4K2 RNPEPL1 USP36 TAS2R4 NOL3 TRAM2 B3GNT7 PTGER1 NFIL3 SLC6A19 ZMIZ1 PRTFDC1 CCL1 CCDC57 MYT1L PAG1 SH2B3 ADARB2 MCPH1 LRP11 EFR3A PBX1 RNF222 FNDC11 CERS3 MBLAC1 TNRC18 ZFYVE21 UTRN AKAP7 RXRA AP2A2 GLYATL3 TES NRROS PLD6 NIPAL2 CHCHD3 EIF3G NDUFC1 SCFD2 RICTOR NTM SLIT1 SCUBE3 HGFAC MARCHF6 TRPV1 KLHDC4 KLF7 FOXK1 SFSWAP ARNT2 CAPN14 CHRM3 ADGRD1 RHBDL3 NDUFB2 CPQ MRPS28 TRAF4 TEX30 EXTL3 PARP4 SYNGAP1 COL23A1 TNFRSF11A NFIX BRSK2 PCNT MICALL2 ERICH3 CHST10 PTTG1IP CYRIA RBM44 DUSP7 KCNQ1 IL1B RAB4B NOTCH1 SEMA4C ZBTB44 PRKG1 MAP1LC3B2 BLMH ABCA4 TOR4A AKNA CCDC175 ATP10A ESYT2 REEP4 TNRC6A PCIF1 SERPINA11 PTGDR CTU1 TMEM63C NEDD9 TET3 COL5A1 RBM33 PIK3R1 ARL6IP5 CBFA2T3 DNAH11 HEXD FURIN PARP10 RADIL LMAN2 CHST2 TNXB RPA1 HERC2 TSPAN2 PER1 USP47 ATXN2 LARP1 SPON1 GNB1 SLC7A5 INPP5A FUCA1 IRF8 DGKQ SEPTIN1 SH3PXD2A DOT1L FMNL2 MARCHF4 NCAPD2 SLC6A18 TCF7L1 PIP5K1C MBD5 NMUR1 MAS1L ARHGEF10 HDAC4 ANKRD11 MSH3 ZFPM1 ZBTB35 STON2 C6orf141 TRIM15 DNAJB6 PLOD3 HEG1 TG TRAPPC3 F13A1 CRADD TBCD TBC1D16 UBE2O CCDC88B PLA2G2E ZSCAN4 ABHD8 FOXJ3 GET1 TRIM47 ADCY7 SLX4 PLEKHM3 OR8D1 RUVBL1 FCRL6 DEAF1 SSBP2 PLXNA3 KIRREL3 WNT11 DOK2 LRP1 PRR12 MYO1E CARD8 ARAP1 ESD CXXC5 MICA NUDT18 TNFSF4 TRIL SORBS2 JARID2 CHRNA6 GFOD1 JHY SPATA2L MAML1 RBSN IKZF1 GALNT9 SLC6A7 PLEKHG3 CNIH2 TECR CCND2 RTP5 SHANK2 KIF19 CARD10 TUBGCP2 TMEM82 MOB3A RFTN1 RGS10 S1PR3 ARHGAP22 CARS2 TMEM154 UCHL1 ADGB GREM2 ADCY9 CLEC4F PRMT8 PCGF3 DPYSL5 FBXL2 L3MBTL4 POLD1 VPS37B STXBP6 SBNO2 SMAD7 GATAD2A DENND5B ZBTB2 TMEM109 GMPR INTS15 STAG1 GNG12 CCDC6 TMEM123 SMCO4 AHRR GPS2 LIPH GALM PIK3AP1 ADAM7 FUCA2 PRMT2IP ERMP1 FBXL17 RASL11B PALD1 POLM PEAK1 UBR3 TTC7B ELAVL1 MICAL3 ZNF827 ZCCHC24 UVSSA PRKCH GSAP ZCCHC14 CRIP3 DAPK2 SLC19A1 ZBTB38 TBKBP1 CD160 GBE1 SPEF2 GPR152 MAS1 TRIO AARS1 CPEB3 CDH13 ZNF28 KLF13 ALKBH5 PLEK MACROD1 PIEZO1 ICAM1 MYO1F PKD2L2 TOLLIP MANBA ZFR2 UBE3C SDCCAG8 MAML3 CTRL ORAI1 ZNF608 ELOVL5 NAB2 RFLNB DOCK10 CD7 ZC3H3 BUD31 ADAP1 GRIK4 GOLGA3 ANXA4 PLEKHA6 EEIG1 POLN GSTP1 PRSS55 C2CD2 MEST DHX15 GHSR LSM2 H6PD IRF2 PTPN6 ATR SKI SNPH FAM167A TMEM120B ANO7 LMO4 UBE2F STX8 SLC22A11 MYO16 SLC18A2 RCN3 WDR19 ACAA2 PREX1 MAP4K3 STK10 C21orf58 CCDC93 RFX7 SND1 RASA3 POLR3A POLR2E PFKP DNER ARK2C GET4 ZNF48 GAS7 TOP3B MLLT6 ABCA3 TMEM101 PKN1 SHCBP1L JAZF1 IRF2BPL RCAN3 BMP3 CEP20 RAP2A SLC2A4RG SLCO4C1 PIK3CD C8A CXCR1 STAT4 KANSL1 SETD4 LPCAT1 VMA21 SORL1 CACUL1 MEGF6 SRF STOX2 BMP6 SIDT1 CDH4 ZNF428 CCNJL PTPN21 COX6A2 ITPR3 DHRS3 TMEM128 FCHSD2 NOD2 SPSB1 ADCY1 MED16 HELZ TLDC2 FOXN3 DLGAP2 NIBAN1 BCAT1 KIF26B TRABD APBA1 SHISA5 MEIS1 MVD TGFBR3 IQSEC1 CPNE6 RTL6 FCSK VWA7 BRD1 RSPH9 GZMA MGST2 TRPM1 GREM1 TUBGCP6 FAM167B RNF166 CNP GRAMD4 CLRN2 MCUB RAPGEF2 CENPO RAB7A HHIP TCF25 EXT1 ICA1L IFFO2 VARS1 THAP4 PDCD1 LCN8 LNX2 PRRT2 TRPM5 DENND3 FAM53A MYO18B TOP1MT PLEKHF1 ADAMTS17 CELSR1 MYDGF SLC25A10 DHCR24 GPX2 KLF16 KRT5 ZBTB17 FTO WNT1 BAHCC1 PIM3 SHANK1 ZFAND3 CSF2 CCNF ZFYVE28 ZNF362 BAZ2A FHIP2B IFI16 IQGAP1 TRIM38 PPM1L SGSH ECPAS VPS26C EFCAB8 TMEM170A MIDN HLA-DRA NPEPPS MYO9A SPATA45 DYNC1I2 RORB ARMC2 RER1 GPR68 ARMH1 FAM120B SPTBN1
